Gene lists read by software from the paper's tables and supplementary files (Rummagene). Names were converted to human gene symbols, whatever the organism studied; row order is not kept.

Genes (180): HTT, KCNJ3, NMU, MAP2K1, LRP5, GJA4, TWIST1, DNAJC5, PAK3, SFTPD, PSMD10, RAPGEF1, CYBB, HTR6, CACNA1G, GALC, GABBR1, SHH, RIMS1, TYROBP, OPHN1, TLR1, NAIP, HIRA, EFNA3, NREP, MMP14, PKDREJ, MED1, MSI1, STARD13, CTTNBP2, CD86, CCDC39, HES1, LEPR, TCOF1, NRGN, CHD7, KISS1R, NDE1, GRIA4, CHM, HAP1, GPHRA, CDK5R1, HOMER2, ERBB2, LCK, RPN2, TREML1, CRHR1, FEZF2, SLC6A11, SARAF, CXCR2, CDKL5, CRYAB, KCNIP3, ACACB, F2R, ALX1, MID1, SHANK3, FXYD2, CEP20, CACNG2, NTN1, KAT2A, COL20A1, CIT, ESR2, SOX2, NKX2-6, OLIG2, USP14, RAB3B, ITSN1, SLC17A8, NLGN4X, ATG7, KCNE3, SNAI2, PI4K2A, VPS33B, POLG, POU3F2, HCN3, MET, HDC, GJD2, SLIT2, MAPK8IP2, DCX, EYA1, SCN8A, PRX, GRID1, SCT, GLI2, KCNJ14, SLC7A7, VLDLR, KCNJ9, DTNBP1, SOD2, TMED10, ZIC2, EMX2, PRLH, NTF3, LIN7B, TMEM198, VGF, VEGFA, RIMS2, TLR5, ZBTB18, SLC17A7, ACSL5, FKBP1A, GRIN2B, IL34, REST, FIG4, CTHRC1, PHACTR4, GRIA1, IL1RAPL1, HP, OTOF, AKT3, GNAI3, NTSR1, INPP5B, GATAD2A, NGF, CRB2, GAK, CCR2, PDE4D, HTR3C, SAR1A, CLCN7, GRIN1, CYSLTR1, SEC23A, PAX6, DPYSL5, PAX2, SYNDIG1, PDK4, MAP3K11, LIG4, DRD3, SCN5A, WDR62, LPAR4, SYNGAP1, PPP2R1B, C1GALT1, AMBRA1, ACTL6B, KCNV2, FKBP1B, SPTBN4, PLA2G4C, SRR, SAR1B, NR2F1, KCNK1, LYPD1, CHRNB4, LGR5, MAP1B, DCC, COPB2, SLC30A3, FGF13, KCNE1
Column: NIHMS1537448-supplement-SI_dataset_2.xlsx-SI_Dataset_S2_MAGMA-neural-gene-Unnamed_69
Caption: of 698 manually curated gene sets with a neural theme (subdivided into eight categories) (**Supplementary Dataset 2**)

Genes (181): GJA5, CSF1, CYSLTR2, ITM2B, MID1, ATN1, LIF, UNC13B, KCNK2, HSPA4, KLK8, KPNA1, DGKZ, KCNJ4, DGCR8, TGFBR1, SLC1A2, CITED1, FZD9, SVOP, FKBP3, SNX9, SYN2, KCNMB2, SLC12A5, BASP1, CLASP2, UBN2, VEGFB, SSPN, SYNGR1, OLIG2, KDM6A, MAPT, GRIN3A, NR4A2, CCDC92, NLRP10, AMER1, ANAPC16, FOXG1, POU4F1, DYDC1, HPX, VAC14, CCDC85C, WASF1, GLI3, AP3B2, TRPA1, NPFFR2, NR2C2, HYOU1, HTR1A, KCNQ1, BIRC6, GRID2, RAB27B, DGKB, NTRK2, SLC6A7, GRIN2A, OSBPL5, DCX, SOD2, TRIM71, MYH10, ATL1, SORCS1, CHD7, STK11, CCR3, GRHL2, PDYN, SMO, FGFR2, EVC, GRB2, EPB41L1, NTN1, SV2B, NMB, TRMT1L, CASK, LMTK1, AFF1, TDG, SEMA4C, PALS1, DNAJC5, NTRK3, MYCBP2, NEURL1, ABI2, NGFR, GRM1, STXBP1, THNSL2, HEXB, FANCA, KCNIP1, CTTNBP2, SCARB2, PAK4, ITPR1, SAR1B, JMJD7-PLA2G4B, GAS1, VLDLR, PTEN, KL, MN1, HTR7, IGF1, MST1R, PPM1A, WAS, SNAP29, IRS1, SIRT1, GNAL, SCTR, PHOX2B, EYA3, GTF2IRD1, RIMS2, RYR1, SNPH, RAB3A, CLN3, CHRNE, CACNG3, TPCN1, KNDC1, SMAD4, PLA2G4B, TYRP1, CRHR2, GNA11, GBA1, EFNB3, PAX3, SIX1, KCNH6, TCF7L2, AFTPH, RUSC1, GAL, MAPK10, FAIM2, SHH, KCNJ10, HOMER3, KCNK1, ERBB3, MAN2B1, NR6A1, KCNJ6, POU3F3, TFAP2A, KCNG3, FZD6, NETO1, HCN4, SOX3, GABBR2, TLR3, HTR3D, LRRC7, MAP3K12, MUSK, GRIA3, NCF2, COPE, FXYD3, OTC, ARX, DTNBP1, DLG1, PPARD, PLP1
Column: NIHMS1537448-supplement-SI_dataset_2.xlsx-SI_Dataset_S2_MAGMA-neural-gene-Unnamed_70
Caption: of 698 manually curated gene sets with a neural theme (subdivided into eight categories) (**Supplementary Dataset 2**)

Genes (175): NDRG1, MSH2, PROKR1, UBA52, KLK6, CNGA2, GABBR1, TUB, B3GNT2, FA2H, FUZ, SLC32A1, MAP1B, PRDX2, TIAM1, TNPO2, GABRR3, OPRD1, CCDC88A, FABP7, ASPM, GNAT3, DNAJB12, GREM1, SV2A, LRRK2, ITPR3, SEC13, GRIN2B, SMURF2, SFN, WNT1, ITM2B, BTBD9, SPTAN1, CHRNG, MECOM, PKD2L1, SNCB, GJA8, LIFR, STX17, MYD88, GRIA4, TUBB3, IL4I1, GSX1, LMTK1, SLC2A3, KCNK10, SMARCA4, DLG3, FXYD7, MYO16, NR4A2, CACNG2, SRGAP2C, RIMS3, TBR1, CC2D1A, SOX1, TEAD2, KIAA0232, GABRA5, FKTN, GTF2IRD2, ULK2, PPP1R9B, IDUA, FOXC1, COX6C, RAPGEF2, SCN1A, KIF17, TLR4, RAB39B, POU4F1, KCNQ2, ARHGEF6, GBA2, GABRA1, FOXG1, SNPH, XPA, KCNMB2, SUZ12, FKBP4, KCNMA1, HSP90AA1, SLC18A2, EGR3, MET, TERT, FXYD4, CCL2, DRD1, CLEC16A, YKT6, PAK6, NAGLU, PEX11B, GRIN3B, ABCC9, OTX1, NF1, GRPR, ENAH, COPZ1, GUCA1A, UNC13B, GBX2, GLI2, DTNBP1, DENND5A, KCNT2, CLTCL1, DUSP1, RAB3IP, CCR4, F2RL1, ZMYND11, POU4F3, IGF1R, CSF1, KCNJ5, SEMA3B, NLGN4Y, HCN3, GUSB, WHRN, MBP, DYDC2, CACNA1C, USP6NL, ITPR1, TGIF1, DAO, GPC5, CSF1R, WNK1, PHF21A, PDGFRA, KCNK3, KIF3B, HTR1B, BRSK1, SORT1, SOX2, OPRM1, OPRL1, HAP1, PARD3, PROX1, RIMS2, PSEN1, GNA14, CD47, BEX3, ADGRE1, AP1S2, HPCAL4, VEGFC, CDK5R2, PTPA, DNER, SLC17A7, TRPM4, PRICKLE1, MNT, KCNH7, NSMF, DFFA, CDC16, FBLN1, MSX2
Column: NIHMS1537448-supplement-SI_dataset_2.xlsx-SI_Dataset_S2_MAGMA-neural-gene-Unnamed_71
Caption: of 698 manually curated gene sets with a neural theme (subdivided into eight categories) (**Supplementary Dataset 2**)

Genes (178): DRD2, ADGRE3, DAPK1, COL18A1, GHSR, FXYD6, FOXJ1, MT3, DCLK1, LRRC26, HERC2, AIFM1, SEC23A, NAALAD2, KAT2A, HABP2, GPR83, FOXC1, MSI1, SYNDIG1, ZEB1, KCNG4, FZD3, NSF, SIPA1L1, MEN1, CLK1, ALS2, PTK7, ZIC1, LLGL1, CCR5, GABRB3, GRIK2, TRIM32, TRPM7, PRDM8, KCNQ3, SNCB, SNCA, MMP14, OTX1, ENPP2, NRXN1, TG, CCDC39, SCN1B, SEC24A, NGF, DHCR7, F3, AP1M2, MCF2, CACNA1D, FARSA, PTEN, TMEM187, KCNK13, SERPINE1, COPG1, GUCY2D, FOXB1, NR4A2, MARCKSL1, HOXA2, GSTM1, AGTPBP1, DPYSL5, GSK3A, NEUROG2, AP1S3, INSM1, SMO, RNF10, DOCK9, KAT6B, GRIN2C, SYN3, LMO4, INPP4A, SH3GL2, HTR2A, CACFD1, LRIT2, SLC17A7, CNOT6L, FBN1, GLB1, CHD8, MSS51, DLG4, JAK2, TAL2, PINK1, ALMS1, HTR3E, NFIX, GTF2IRD2B, TIAM1, PRKACA, KCNQ1, CST9, SLC24A1, UBB, NCAM1, FKBP5, BAIAP2, ZIC2, GABBR2, AFG3L2, ARHGEF5, EIF4EBP2, STX1B, TGFB3, SLC17A6, ATP6V1E1, TYROBP, IFT122, TP73, CSK, OTX2, VWF, NDRG1, SYNGAP1, CIT, KCNK7, GNA15, NES, TLR3, GPR139, CSF2, EPHA6, FEZ1, NHS, GRB2, EYA1, IGF2R, PPP1R9B, VAX1, KCNJ6, SEZ6, SOX2, MTHFR, TOR1A, CD81, BTG1, CHST10, GHRL, CPNE4, RAI1, RSPO1, GJA9, POU4F2, CCL3, GLI3, CDH4, NLGN1, CADPS2, OPRM1, SV2B, CNGA3, PTGS2, SCN3B, NTAN1, CTNNBIP1, ULK2, ITPR2, WNT5A, GNB1, KHDRBS1, TNC, RELN, SH3TC2, NRAS, KCNMA1, GABRA2, PAK5, KDM2B
Column: NIHMS1537448-supplement-SI_dataset_2.xlsx-SI_Dataset_S2_MAGMA-neural-gene-Unnamed_72
Caption: of 698 manually curated gene sets with a neural theme (subdivided into eight categories) (**Supplementary Dataset 2**)

Genes (167): NRAS, CSNK2A1, UNC13B, SV2A, COL2A1, OTX2, UBC, DISC1, CITED1, GRIN1, PSEN1, RAB11A, PTK2B, HTR4, CDK5, PDGFB, NXPH4, CELF4, HOXA3, GABRA3, RB1CC1, AFG3L2, DCX, GNB2, ZIC2, KCNK16, STIM2, LMX1A, EN1, P2RX4, KCNA5, VANGL2, CPLX2, SHANK3, PLCL1, DNAJC5, CACNA1F, MYH10, RSPO2, ALMS1, SEC24A, NTF3, TP53, KCNQ5, IL1RAPL1, E2F4, P2RX2, NRAP, GRIN2D, SOX2, KCNH8, GNB1, CTTNBP2, LSM1, DLG4, SLC2A4, OTOF, ATP8A2, DPCD, CSPG5, RPGRIP1L, ZSWIM8, SEMA3A, TSHR, NSDHL, TRIM9, MECP2, CNIH2, DAB2IP, NPC1, TDO2, MFRP, PKD1, MSX1, ZIC3, CACNA2D2, CDKL5, GLB1, RYR2, NEFM, CACFD1, MBOAT7, CCM2, DMBX1, ANKS1A, EPM2A, MYCBP2, GABRG3, CSK, OXT, ITPR3, FMR1, GNAL, CAMK1G, CDKL1, SNCA, SH3D19, GABRA1, NR2E1, VAMP8, INPP5B, SOX4, KCNQ1, CLK2, RAB12, KCNMB2, DYNC1H1, SOD1, TP73, PRX, FXYD7, IREB2, SCN2A, KIT, MUSK, PRKAB1, PICALM, SLC5A2, DNM1, HTT, ABI2, TKT, IDUA, LRRTM1, FANCA, PTBP2, DEDD, GSK3B, HAUS6, DNM3, CCR8, PARK7, PPP1R9B, ZIC5, HYOU1, FOLR1, CHRD, LYPD1, PROKR2, SBF2, CDK5RAP2, HAP1, SALL4, GUSB, GRIK5, KCNJ8, ZACN, AKAP5, SPTBN2, VEGFA, SEC31A, TRPV6, PLA2G6, PDCD6IP, NTN1, PLXNA1, SCG2, NCALD, RB1, FGF9, GJB1, LRIT1, DRD3, GUCA1C, PAFAH1B1, LHX5, COL19A1
Column: NIHMS1537448-supplement-SI_dataset_2.xlsx-SI_Dataset_S2_MAGMA-neural-gene-Unnamed_73
Caption: of 698 manually curated gene sets with a neural theme (subdivided into eight categories) (**Supplementary Dataset 2**)

Genes (172): NR2E1, ADGRL2, CRLF1, VEGFC, LMX1B, CERT1, CELSR1, ATAD1, UQCRQ, SCN1A, CPLX2, ATRN, CDH20, SNCG, PTEN, FOXB1, SHISA9, SHH, CDKN1A, PBX3, PKP4, PAK3, RAB7A, CPLX1, NRDC, JMJD7-PLA2G4B, ZNF24, GIMAP8, KCNQ4, RGS14, PLA2G7, SOD2, GABRA4, SEZ6, NPSR1, LGI4, TNKS, CLK3, RASA3, CACNG5, RBL2, MT3, GNB3, TOP2B, CETP, MYO5A, SHANK1, DIRAS2, SEMA4F, DPYSL4, ALDH1A2, COL4A1, HTT, FKRP, KCNQ2, TRIO, SLC6A1, ITGAV, ZDHHC17, MPZ, PRKACA, IDNK, GTF2I, NXPH3, SKOR2, ZNF423, KCNK17, IL1R1, SEC24C, DRD4, CACNA1S, NEUROG2, HEXB, AP1G2, GRM2, LPAR1, SYNRG, CASP7, PLAGL1, TNC, NRP1, FERMT3, MMRN2, KCNJ9, NAIP, HSPH1, NKX2-5, NMUR2, FTH1, ITPR1, RAI1, SLC29A1, STK25, NFASC, REEP3, KCNK3, KCNH4, LUZP1, TTPA, JAG2, GNAQ, GCM2, CTF1, UNC13A, CHRNA9, PDZRN3, DOC2A, PRKN, PLXNA2, JAM3, MSX2, PTCHD1, NPAS3, GLI2, NRARP, GABRA2, KCNJ6, FCER2, SCN2B, ADGRL1, DHCR7, SOX5, STEAP2, GDPD3, FGFR1, UNC13B, ZNF148, DLX2, TMPRSS3, P2RX2, GRIN1, CYTH3, TEAD1, DNM2, TYRO3, COL5A1, CELF4, MCFD2, CTHRC1, KCNU1, VANGL2, CDH23, OXTR, SPTAN1, NTF3, LRP5, GRIN2A, MTOR, AP3M2, PAX2, HRAS, SSTR1, GABRA1, KCNS3, TSC1, PDGFRA, NEFH, SEC24B, TMEM163, REG1B, TREM2, RAPGEF1, SCYL1, GJB2, SYT2, NTF4, FOLH1, MBD5, MAD1L1, SLC18A1, GRM3, FBLN1
Column: NIHMS1537448-supplement-SI_dataset_2.xlsx-SI_Dataset_S2_MAGMA-neural-gene-Unnamed_74
Caption: of 698 manually curated gene sets with a neural theme (subdivided into eight categories) (**Supplementary Dataset 2**)

Genes (167): FCHO1, TNKS, CCN2, AP3B1, KCNE1, P2RX7, MAD1L1, SYTL4, SEMA4F, PAX2, MAPK1, CPLX1, MYC, SPEF2, SEC24C, SNPH, KIDINS220, TUBGCP5, CACNA2D2, NFASC, KDM2B, UBE2V2, KIAA0319, RELA, SERPINE2, SHANK2, GGNBP2, CLRN1, KCNK18, SHANK3, EMX2, STXBP1, INPP5E, ARX, NHERF4, GLI3, TOP2B, NXPH2, CYP1A2, KCND2, POMK, NTRK1, EPHA4, NELL1, CTTNBP2, LUZP1, PLXNA3, MIB1, SSTR2, HAUS8, DLX5, DISC1, KLF4, SBF2, CNIH2, FGFR3, GJB3, GABRA5, XRCC6, PAQR9, NTRK2, PPARA, PAX3, UNC13A, PRRX1, NKX6-2, MMRN1, CPLX2, HHEX, MYH10, HEXB, FOXP3, FKTN, AP3M2, DRD5, GIPC1, ARC, REL, PICALM, NDST2, EXOC3, GZMB, TP53BP2, KCNJ3, COPS2, FBN1, GNAS, TRIM71, KCNQ3, CHRFAM7A, GPR84, DST, DNM3, BCL10, BLOC1S3, SCN1B, GPM6A, IDS, NCF2, SRGAP2C, SLC18A2, ARTN, TGIF1, MLST8, KISS1, EPN2, ITPR2, RER1, LRP8, ITGB5, GLRA2, HSPG2, GRM7, PRKACB, DLG2, POGZ, GNB4, HTRA2, SCN3A, PLEKHS1, PDGFRB, ACE2, CDKN1B, GALC, EPB41L3, SLC32A1, SPOCK1, SYT2, KCNV2, NAGLU, COP1, GABRA2, MITF, IL6, NFIA, SIX1, RASSF9, TULP3, WNT3, GRM2, LHX5, GRIN2B, CLK4, FOS, DLL3, GAN, CACNA2D3, FXYD6, ARHGAP35, NCS1, KIF1B, OTOG, EGR2, SLC12A1, GABRA3, CENPC, MAGOH, KCNJ10, HTR3C, PTPRS, KIF2A, HPCA, KCNH3, CREBBP, IRS2, SHLD2, SIRT6
Column: NIHMS1537448-supplement-SI_dataset_2.xlsx-SI_Dataset_S2_MAGMA-neural-gene-Unnamed_75
Caption: of 698 manually curated gene sets with a neural theme (subdivided into eight categories) (**Supplementary Dataset 2**)

Genes (163): GJB4, KCNMA1, NTRK2, VAX1, NGFR, LGI4, AP1G2, DIP2A, LAMP2, ADRB1, GRIN1, KCNJ11, NDUFS4, POR, SNAPIN, DBNL, GAS1, KCNG3, NFATC3, TWIST1, AFF1, CEP41, PLAT, P2RY1, GAP43, SDF4, DLG3, HTR3D, PAX5, ADGRB1, SCN4A, SYNPO, MAPK3, GRM5, IL1RAPL1, CHRM1, SV2C, FHDC1, SLC30A8, PLA2G6, GRIN2C, PANX1, PREX2, DTNBP1, SLIT2, KCNJ6, SLC18A3, FGF2, KCNJ3, SLC9A1, SKAP2, UNC13A, TSNARE1, MECP2, TYROBP, KNG1, TP73, SCLT1, GAL, OPHN1, ADK, CREB5, TP53, NFASC, SPTBN1, EPB41L3, FGF9, KCNK2, SEMA3A, MAPK8IP3, GABRA6, EDN1, KCNE4, GABRA3, IDUA, FRZB, CXCR4, RELA, HAND2, NDST1, VEGFB, ITPR3, PRKAR2B, GLRB, PEX5, SCARF1, NR2E1, MCPH1, HIF1A, EPYC, GABRA4, PRDX2, TAL1, SEMA4D, FGFR2, MAGEL2, RAX, XRCC2, SHISA9, ROBO1, ATP2C2, CPAP, KCNS1, CTNNB1, GPR50, RPL24, DNAH5, ADGRL1, ERCC6, PRKCA, ESPN, LMNB2, SHROOM3, EIF2S1, SCN2A, HNF4G, SLC14A1, PLK2, PRKACG, SSTR3, SCG3, PPT1, GNB5, FKBPL, TMED2, ACSBG1, SLC30A4, MYO5A, CRMP1, CMA1, EPS8, DOCK1, FOXH1, STRA6, SYP, HTR3A, CYP11A1, CTTNBP2, SIRPA, PPT2, ALX1, KLF7, RIMS1, SEC24D, FAS, PLXNB1, HRH1, PFDN1, CPLX1, FOXP2, COL18A1, MAU2, CDKN2A, HIC1, PRICKLE1, NPR2, NF1, L1CAM, NAGLU, HRH3, AIMP1, WWC1, TRPV5
Column: NIHMS1537448-supplement-SI_dataset_2.xlsx-SI_Dataset_S2_MAGMA-neural-gene-Unnamed_76
Caption: of 698 manually curated gene sets with a neural theme (subdivided into eight categories) (**Supplementary Dataset 2**)

Genes (164): RAVER1, TGFB3, NAPA, PAX6, ERBB4, PTCH1, CREB3, SYT3, MAPK1, NGF, SHANK3, PRKD1, DOCK3, SLC30A3, CNTN2, GNPAT, TMED10, PFDN5, EIF4E2, DDR2, GM2A, CIT, FOXG1, CHRNA10, NDN, AKAP7, RXRA, NR4A3, MOV10, NFIA, KCNK18, MAP3K14, KCNJ12, RAC1, CYP11B2, DLG4, RPL10, GJA5, SCN2B, SCN4B, TP53BP2, MARCO, GJB5, IGHMBP2, ANKRD1, HRH2, KDM6A, PCDHAC2, KCNQ1, OTC, NFATC4, ARL6, P2RY4, RET, LRMDA, MYCBP2, SPRED2, ALDOC, CPLX3, HIF1A, ADM2, PLXNB2, NTRK3, KCNJ3, VCL, MPV17, SEC16A, RPGRIP1L, GABRA5, CEP170, UBE3A, GNG10, CPLX2, OVOL2, PITPNM2, PPM1F, FOXA2, GPHN, USP40, SLC24A2, LMX1A, PLOD3, GRM7, SLC18A2, WFS1, SORCS3, CHRM2, CSF1, GBX2, KCNJ5, ACSBG1, FGFR1, FGF6, GRIN2A, SLC12A2, SHANK2, KCNN2, CDKN2C, PARL, DMD, SIRT1, ATXN1, PRKCA, KCNK3, MINK1, NOS1, IFT88, DICER1, SEC31A, CADPS2, CLOCK, IFNG, FSHR, SLC6A14, KLK8, GABRA4, MARK2, HNF1B, PPP1R1A, GRIN2D, PGAP1, EDN2, DISC1, MARCKSL1, PIKFYVE, GABRB1, KCNB1, HJV, FIGN, CITED2, KCNG2, XRCC4, NEDD4, HTR3E, CTSK, GFRA3, BLOC1S6, COMT, KIFBP, SNCA, NR4A2, MBNL1, IDUA, PLXND1, SVIL, KCNS2, CEND1, HOXB2, GHRL, MITF, CNIH3, LRRK2, PCYT1B, PARK7, PKDREJ, DPYSL2, CCDC186, LCK, LEF1, CHL1, NDUFA7, CRKL, SYT11, AP1M1
Column: NIHMS1537448-supplement-SI_dataset_2.xlsx-SI_Dataset_S2_MAGMA-neural-gene-Unnamed_77
Caption: of 698 manually curated gene sets with a neural theme (subdivided into eight categories) (**Supplementary Dataset 2**)

Genes (161): KCNK4, KAT2A, NFIB, NEK1, PCGF5, DICER1, PITPNA, PKD1, DMBX1, TP73, KCNT2, CNTNAP1, TFAP2A, CCL2, GABRB2, NRAS, PI4KA, CEP57L1, MYO7A, HHLA2, ESR2, VMA21, VEGFA, OLIG3, OTC, VCL, INPP4A, KCNJ13, PLXNB3, CCRL2, CREB1, NKX3-1, KCNS3, CACFD1, RPH3AL, SCN5A, HOXA1, IFNG, RELN, OTX1, FOXA2, GJB6, FOXF2, SCN4B, NPY1R, LMTK1, MCOLN3, SMC3, FGFR3, SERINC5, PDK1, YBX3, HIP1R, BLTP2, PRKACB, GNG11, MPZ, PRKCB, KCNJ5, LMX1B, GRIN2C, GCLM, VAX1, TENM4, UCHL5, ADGRL2, VDR, PTEN, CTSL, OTOS, GABRA5, SOD1, GJA8, CDKN2D, TNFRSF11B, HTR1B, SCGB3A2, CDK5RAP2, SCN1B, WHRN, MAPK3, NLGN1, SHANK1, DRP2, DPYSL3, THY1, CREB3, PHACTR4, AQP4, DNM1, PCSK9, ATP2C1, LDLR, EN1, DACH1, GIT1, NOG, TANC1, AXIN1, NCOR1, XRCC2, GRIN3A, GABRA6, IL1R1, SEC23B, MGLL, TH, AP1M2, LEPR, POMK, XRCC5, RIMS1, HRH3, ARL8B, FGF13, KCNV1, GSTM1, STX1A, FYN, EDN3, USP9X, NEFM, DIP2C, TWF2, HESX1, SCN3A, CHRM3, KCNMA1, LYNX1, SPRED1, NMB, BRSK1, CSK, GNPAT, RAB11A, TRIM2, MICU1, RPS6KA2, CPA1, MFAP3, HTR3A, SNX3, FBXO5, TRUB1, TRPC7, SCN1A, KIF1B, SEMA4C, SUZ12, KCNJ6, PDGFRA, KLK8, GMFB, DMXL2, NDEL1, DRD1, RARB, HSD11B1, NR2C2, PRKN, SNAPIN
Column: NIHMS1537448-supplement-SI_dataset_2.xlsx-SI_Dataset_S2_MAGMA-neural-gene-Unnamed_78
Caption: of 698 manually curated gene sets with a neural theme (subdivided into eight categories) (**Supplementary Dataset 2**)

Genes (163): CSDC2, TCTN1, SEMA3F, NR6A1, FGFR2, ARC, CASK, NEFH, CHAMP1, HCN1, HCRTR1, IHH, LPAR2, GJB7, TMOD2, XRCC2, ST3GAL4, SCN8A, GABRB1, SLC25A29, OTX1, SCN7A, CSNK2A1, PREB, GNAS, NTF3, CPA3, PIK3CA, KCNJ14, GRID2IP, LIMK1, CREB3L4, HAAO, KATNA1, HOXA2, PINK1, SHOC2, SEMA4C, CXCR4, LRP1, PKD2L2, GNG12, KCNJ9, SLC35C1, NAGLU, COPE, SLX4, RUFY3, CYCS, UBR3, OPRL1, SLC27A4, CYP51A1, OPRM1, ZG16, NFIA, PRKAR1B, PTGDS, SPTBN5, RIMS1, SCN4A, EDNRA, KCNMB3, NLGN4X, HTR3B, PIK3CG, JPH2, NCKAP1, VAMP1, HIP1, RPS6KB1, GNB1L, FOXB1, SCN5A, TP63, ZNRF1, SNAPIN, BTAF1, STAP2, XRCC4, GABRB3, NRP2, TFAP2C, WNT1, PPIF, CLDN5, NCOR2, ADGRL3, IL6, SYNE1, LRRC26, EIF2B5, NIPBL, CXCL13, CACNG3, ATRNL1, KCNAB2, TRPV1, KIT, EIF4H, HOXA1, WASL, UNC5C, CHRM4, FOXC1, YY1, SYCN, GJC3, MUSK, ESRRG, HTR1A, PARK7, NPC1, CADM1, HIVEP2, AXIN2, ARX, IL5, GRIN2D, GABRA6, CADPS2, PMAIP1, KCNK6, NOTCH1, DBH, FGFR1, PRKCG, PLA2G4A, CX3CL1, GRIN3B, OTX2, LMNB2, PITX3, VPS33B, FABP7, MYO6, TYRO3, PLXNC1, TBX1, SPRED2, SLC17A8, KCNJ6, ROBO1, ADGRL1, DYRK1A, PPARD, LRP2, HTR2A, SPTAN1, LHX2, PLPPR4, GABBR1, RAD21L1, SYT7, PTPN9, GLI3, VCL, RAB3D, IREB2, CFL1, NPY2R, DPYSL4, ATF5
Column: NIHMS1537448-supplement-SI_dataset_2.xlsx-SI_Dataset_S2_MAGMA-neural-gene-Unnamed_79
Caption: of 698 manually curated gene sets with a neural theme (subdivided into eight categories) (**Supplementary Dataset 2**)

Genes (153): CSTA, KCNE1, ABCA8, COPZ1, TRAF4, PTPN11, MKI67, NRP1, SALL1, FRA10AC1, NEFL, NSDHL, NSG1, TRH, NTRK1, OPRM1, DRAXIN, MYO7A, HIRIP3, GRM1, TRPC1, DRD2, PIK3CB, PTPN2, TSKU, TRPV6, TENM4, CACNG2, EDNRB, SLC25A22, KCNH5, DCC, ST6GAL1, UBE2V2, INS, GABRG2, LIN7C, IL6, LAMA2, NECAP1, SLC25A4, FGF7, CPB1, CHAT, SEC24C, GABRB1, NOTCH4, EPM2A, GFAP, ANKRD36C, ZIC2, IL4, GSK3A, E2F5, PTEN, PAFAH1B1, NTSR2, PRKCG, SDC2, GABRA1, GRHL2, HOXB1, LRRTM2, TNFRSF1B, PKD2, NFIX, SEMA7A, KLHL1, HOXA2, DEFA1B, KCNMB4, ROCK2, SDC3, EIF4H, FOXI1, GFRA1, CACNG5, PPP3CA, OTX2, UTS2, RASGRP1, GPRASP1, DPYSL5, KCNK7, ZDHHC17, FOXG1, WWC1, DCLK1, KCNJ9, SIX1, SCN4B, NTF4, UNC5C, HYDIN, ATP6V0E1, KCNK18, HTR2A, SATB2, GJC1, SRRM2, CHRM5, HES5, SYNGR1, WNT7A, POU4F1, HTR1A, NUMB, LMO4, NDP, KCNN2, STON2, NR4A3, SCN8A, KCNS3, TCOF1, GABRB2, KCNIP3, RUFY3, DCN, PRNP, LYNX1, CSPG4, NKX2-1, FOXC1, NFASC, CSMD1, NTRK2, NLGN1, CHD4, MAN2B1, SPART, FOXP2, KCNJ15, LRP2, CLCF1, VAMP2, PRKX, JPH3, ZIC5, UNC13A, LRP6, GNB1, FBXO45, NPW, SLC1A2, EVC, ROBO2, PLA2G4B, CCR10, ATF4, GNG13, AKT3, GNAZ
Column: NIHMS1537448-supplement-SI_dataset_2.xlsx-SI_Dataset_S2_MAGMA-neural-gene-Unnamed_80
Caption: of 698 manually curated gene sets with a neural theme (subdivided into eight categories) (**Supplementary Dataset 2**)

Genes (157): LHX5, ECHDC3, ARHGAP33, UCN, PLLP, FOXF2, FUZ, HOXA3, PAX9, STRBP, EGFR, CHGB, SLC6A3, NEFM, SLC12A5, DISC1, GJC2, TTL, NPC1, SYN1, GSK3B, NAGLU, FLNB, RYK, NCDN, SH3KBP1, CNR1, ING1, PSAP, CHD7, ST8SIA2, CACFD1, KCNMB3, KCNJ16, PRKCG, GPR37, CYP2C18, TANK, GLI2, GRM5, SLX4IP, KIF13B, SNX11, DHCR7, HTR2C, POU4F2, NCMAP, KCNJ10, CRBN, PPP3CB, BRD2, NTRK2, NFE2L2, EBF1, LDLRAP1, PLPP3, SV2C, SYNGAP1, B4GALT2, PAH, CREBBP, KRAS, ZIC3, CELSR1, SNCA, GRID2, PTPRJ, GABRB2, AGTPBP1, AP3S2, SCARF1, MANBA, C8orf44-SGK3, MDGA1, ARID1B, CHST12, CREB3L2, FZD3, CACNA2D2, CLIP2, LAMB2, LTF, ZNF674, SYT8, GOLGA8S, ACSL3, OXT, ADGRA2, CNBP, CPB2, CAMK2N1, IL10, RASSF9, SHANK1, SCN9A, GNG2, PIK3CD, CTDSP2, PLCG2, PLA2G4C, STIM2, TFAP2A, ACE, FKBP8, DVL1, OTX1, ACTN1, CACNG4, CNTNAP2, POLRMT, PAX6, GIMAP6, AK7, ZNF24, KIF5A, NR2E1, KCNK9, SLC14A2, MAP2, COPG1, HOXB2, FGFR3, CDK5R1, SLC24A2, OPRD1, HCN1, KCNMB4, RASSF5, MAPK3, NAPA, PAK1, PRKD2, FGF14, F2, CYP2C19, BCKDK, GABRG3, CST3, ATP6V0D1, SEC24D, PPP2R2B, SPART, ERC2, MCPH1, ALKBH1, KCNC2, HSPB1, DNM3, ANKRD22, REST, BSX, SCG3, AGPAT2, GABRB3, SCN5A, FOXC2, SLC1A1
Column: NIHMS1537448-supplement-SI_dataset_2.xlsx-SI_Dataset_S2_MAGMA-neural-gene-Unnamed_81
Caption: of 698 manually curated gene sets with a neural theme (subdivided into eight categories) (**Supplementary Dataset 2**)

Genes (152): NR4A3, NR4A2, ADAM22, GAN, GNG3, MAPK9, ZIC2, GRIN3A, ZEB2, VAC14, INHBB, VEGFB, GP1BB, SIRT6, TLX3, GABRG2, TOM1L2, ST8SIA3, HOXD11, MAPT, FLT1, PSEN1, RIMS1, BTN1A1, PRKCE, CHSY3, KCNMB4, BASP1, PPT1, HR, GLI3, GABRD, PTPRO, KIF5B, LDB1, CRLF1, KDM6B, SLC26A5, DHCR7, HCRTR2, PCDHB5, IL23A, TBC1D14, PLXNB2, DDR2, PPP3CC, RYR1, NUMB, P2RX1, PSAP, SLC1A3, NBEA, HTR7, SLC32A1, YWHAQ, PIP5K1C, CYP2C9, PNLIPRP1, HES1, CTBP2, SLC6A8, S1PR1, SEC24B, RAI1, ABCA12, CACNG8, CELSR1, PBX1, CREB3L3, CTTNBP2, FEZF1, COPB2, CRCP, DIAPH1, SCN7A, IL34, KCNMA1, IRS2, RPL38, FOXC1, F2R, NOS1, HMGA2, EIF2B5, NDP, EYA1, NGFR, PAX2, SCN10A, SLC18A2, QKI, STAMBPL1, FOS, AHCYL1, CNR2, GRIN2C, SYN1, GRPR, NR2F1, CYP2C8, MAP1B, SNCG, PAX6, SYT12, FZD4, NRN1, GABRB3, SYN2, SALL1, RAB11B, IL12B, OSBPL9, NLGN1, SLC35C1, ANKS1B, LEPR, KCNJ11, HELT, DICER1, HTN1, FMR1, PAFAH1B1, ARC, KCNK1, HTR4, MDM2, WNT1, SLC17A5, CALY, TRPM5, CSK, TRPV2, KDM2B, B3GAT1, VIRMA, GJD2, LUZP1, FFAR1, IGSF8, CHM, P2RY2, LPAR1, VEGFD, PIK3CG, SEMA3A, KNDC1, GABRR1, IL1RAPL1, PLA2G4D, ARX, ENAH, OXTR
Column: NIHMS1537448-supplement-SI_dataset_2.xlsx-SI_Dataset_S2_MAGMA-neural-gene-Unnamed_82
Caption: of 698 manually curated gene sets with a neural theme (subdivided into eight categories) (**Supplementary Dataset 2**)

Genes (154): ACTA1, SCRIB, DBNL, TGFB2, GHRL, GNB1, PRKN, HRH1, ALDH1A2, SPMIP5, GABRR2, BCL11A, EEF1A2, AMIGO1, VPS13C, GABRG3, FOXI1, VAMP3, SLC22A3, PAFAH1B1, CSNK1A1, CTTNBP2NL, PTPN9, SLC4A3, P2RX7, MALT1, PIK3R1, CNTN1, PLA2G4E, FGF22, SARAF, CACNG7, FFAR3, VAMP8, MECP2, ST8SIA6, VANGL2, CHN1, KCNQ1, SYTL4, GNPAT, SEC31A, SEC23B, CYP2C9, RFX4, EFNA2, RARRES2, CTRB1, FZR1, NMU, GNG4, SEC23A, WNT5A, DCDC2, NDUFS4, NRCAM, CSTF2T, LIPA, HOXD12, GJD3, INHBA, PAX5, ZNF81, CHL1, SYP, SLC9A6, KIF5C, RB1, SAR1B, SALL2, IRF6, GSX2, IFT88, HTT, NKX6-1, PBX1, HTR6, KCNAB1, CLCN3, JUND, HTN3, CTNNA2, SPTBN2, CERS1, BCL10, PDGFRA, HLA-A, L1CAM, RAB11A, BAG6, PTH1R, LIF, FMN2, SLC38A1, MAGEL2, GOPC, CD163, PRSS12, OPHN1, GAD1, GDF7, ULK1, GPHRA, WASF1, MYO7B, RASA3, BHLHE22, ATP5F1B, SALL3, TMEM216, DISC1, EPHB2, AFF2, UNC13A, PCMT1, GABRG2, P2RX1, PRSS38, SEZ6, SLC24A2, ZIC5, SCN1A, PRKCG, DLG1, MAOA, PRNP, FOXF2, KCNIP3, SKI, FOLR1, RAB8A, MED12, CREB3L1, STMN2, PDLIM1, SIPA1L1, KCNMB1, LRP8, P2RY1, GNAO1, KCNH2, PPP3R1, GRXCR1, GAL3ST1, FEZ1, MAP2, HNMT, PCSK1N, SCN5A, SCN8A, WFS1, DIXDC1, PLLP, F2RL1
Column: NIHMS1537448-supplement-SI_dataset_2.xlsx-SI_Dataset_S2_MAGMA-neural-gene-Unnamed_83
Caption: of 698 manually curated gene sets with a neural theme (subdivided into eight categories) (**Supplementary Dataset 2**)

Genes (154): GAD2, DLX2, HOXD13, SRCIN1, NLGN4X, PAX6, SYPL1, PPARGC1A, FPR1, P2RY1, MAOB, GABRG3, GABRR3, IRF6, SHANK1, CLPTM1, NAXD, CYP2C18, LRP5, F2RL2, HEXB, NSMF, PLEC, FTSJ1, FZD3, RAB9A, SNCA, IFT57, CACNG6, CCT6A, KIT, TPCN1, GRIA1, FOXP2, MMP9, LIFR, SORBS1, FIGN, FBXO45, BBS1, TRIB2, PRKCI, MAFB, NGFR, CREB5, PSAP, AXIN1, CSNK1D, HRH2, SPATA2L, KCNN4, SUCLG2, ROBO1, PHEX, ZFYVE26, HSPA12A, HRH3, CTHRC1, GABRR1, ISL1, ADAM22, SEC23A, CUL3, SLC5A3, FOXC2, GNPAT, FOSB, SCN9A, KCNMB2, CNTN2, SMARCC2, CAMK1D, MECP2, PCLO, CNTNAP1, IFT88, DDIT4, GPHRB, SHB, DLX1, NPAS4, NAPG, RORA, NCS1, EFNA3, STT3A, FOXD1, RB1, TNFRSF12A, CTSB, CHN2, LGI1, RIMS1, PIK3R2, PHF21A, PDGFB, KCNIP2, BCL10, SLC38A2, HMGCR, WNT7A, B4GALT2, MSR1, TP73, FEZF2, CPT1C, KCNA1, GRID2, UNC13B, MTSS1, SLC9A1, XRCC2, PPP3R2, AK8, TRIM9, SCN1B, TUBB4A, PRX, CTNNB1, OTOF, NLRC5, TBR1, LMTK1, SCT, PAX2, HTR7, KIF20B, CD207, COQ7, ADGRE2, SIX6, NPC1, MAP4K1, PEX7, ERBB2, PLXNA3, SNAPIN, PCDH8, PMAIP1, KCNAB2, NUMBL, NSG2, GPR85, GNG5, PLA2G4F, PTPRC, NRDC, GAS1, GPX1, GJD4, P2RX3, NPAS3, USP14, PIP5K1C
Column: NIHMS1537448-supplement-SI_dataset_2.xlsx-SI_Dataset_S2_MAGMA-neural-gene-Unnamed_84
Caption: of 698 manually curated gene sets with a neural theme (subdivided into eight categories) (**Supplementary Dataset 2**)

Genes (151): CITED2, FOS, S100A14, ITGB1, SOD1, XRCC4, RTN4, FOLH1, CSNK1E, DCLK1, HTR2A, RAPSN, POU4F1, P2RX4, GAL, MGLL, AFTPH, MYO1E, DLX2, GDI1, P2RY4, FUZ, SNCG, OTX1, TUB, DIP2A, PIK3R3, SCN10A, MTPN, STIL, SCGN, LHX8, RPP30, STX12, MYO5A, LRRC7, KCNIP1, HES1, SHTN1, LYST, HAX1, CTSF, USH1C, OGDH, CAMK4, TMED9, NRN1, SIPA1L1, NRL, PICK1, NLGN3, TSC1, MAP2K7, SLC38A3, CACNA1I, TRIM71, FYN, MKKS, DACT1, FZR1, CNBD1, KDM1A, ROBO2, UNC13A, HSD17B4, PSMA4, PANX1, NDE1, HIF1A, ETNPPL, DLX5, EFNB3, BTG2, SEC24C, CHD7, FRS2, ARHGAP35, CLEC16A, TRPM4, LLGL1, LRRTM1, SCN2A, PAX6, RAB3C, MBD4, ALG8, TRPV2, IL6, TMED5, YKT6, CTSC, NEB, KCNJ6, ATRN, PRRX1, CACNA2D2, PGF, GRIA2, HRH1, ST7, LSAMP, KCNQ1, TRPV4, GNS, PARK7, SLIT2, GNG7, KCNAB2, SCRIB, PEX13, NTRK2, KLC1, PDYN, FUT4, MCOLN3, SHH, GABRR2, GPHRB, KCNMB3, RYR1, PALS1, F2RL3, RFX4, CDH23, GABRR1, TBCE, PQBP1, SYT1, FZD9, CUX1, FREM2, GBX2, EVL, GAD1, MET, MAP2K1, PPME1, FGGY, MAOA, SLC17A7, EFNB1, SUMF1, PTK2, CYP2D6, ITGAV, SNPH, CTNND1, PTGER2, PLCB1, NOS2, RRAS2
Column: NIHMS1537448-supplement-SI_dataset_2.xlsx-SI_Dataset_S2_MAGMA-neural-gene-Unnamed_85
Caption: of 698 manually curated gene sets with a neural theme (subdivided into eight categories) (**Supplementary Dataset 2**)

Genes (151): RYK, FIG4, HOXA1, RIGI, GABRR2, KCNN2, LRRK2, HGS, IMPA1, GNG8, PPP1R9A, TSC2, STRA6, PPARA, MAPK1, INO80E, RAC1, SNAPIN, SKI, TRPM8, SEC24A, MYO6, CACNA1H, MID1, PROSER2, SEMA4C, CHRNA1, HTR2B, PIP4K2A, CYP11B1, DLGAP1, SNTA1, TGOLN2, NR1D1, SYT4, LRFN1, GABRR3, POU3F3, AMH, SHH, DNM1, FUT7, NTF3, NR4A3, GAD2, HUS1, FPR1, SCNN1A, GABBR1, CELSR3, KDM1B, CDK5R1, AXIN2, SOD2, FUS, PIP5K1C, CYP1A2, CNNM2, GM2A, CIT, DLC1, HECTD2, NR3C2, KCNK4, ADNP, MAGEL2, LHX3, GLUL, NPC1, IKBIP, ELP1, KDM1A, CYP2J2, EGR3, BLOC1S6, BCL11A, KIF17, TFAP2D, CHST8, PGR, KCNMB4, GAD1, LGMN, MAOA, NPTN, MAOB, SLC38A5, MED17, STMN1, CHRD, ENAH, NUMBL, NLGN3, SPP1, OTX2, ENPP2, GJA1, SCN2B, NPFF, EZR, GREM1, PTN, SEC24D, TRNP1, GRIA4, SLC24A2, RYR2, AMIGO1, JAG2, CXADR, CTDSP1, ATXN1, ANKRD26, PDE6A, SIX3, CACNA1F, PRRC2A, TUSC3, TRPM7, GTF2I, CAMK2A, CSNK1G1, TCIRG1, SLC35C1, PIK3R5, DACT1, NTN1, ITGB1, ZNF133, ARHGAP19, HRH2, RAB39A, SRI, OPHN1, FA2H, PFDN5, DLX5, ATXN1L, P2RX5, NOS3, PLAUR, AGPAT2, CLCA4, PLCB2, SLC25A12, SYNGAP1, TMOD1, BARHL1, NMUR2, PRICKLE1, LMX1A
Column: NIHMS1537448-supplement-SI_dataset_2.xlsx-SI_Dataset_S2_MAGMA-neural-gene-Unnamed_86
Caption: of 698 manually curated gene sets with a neural theme (subdivided into eight categories) (**Supplementary Dataset 2**)

Genes (149): HIP1R, PLCB3, ATP2C1, PI4K2A, GABRR3, NTRK3, WASF1, ESPN, ADGRG6, GNGT1, PSEN1, C15orf40, STX12, STRN, SGIP1, CSNK1G2, ANAPC2, SH3TC2, KDM5C, KCNJ2, L1CAM, MAPK10, P2RX7, LMX1B, HTR2C, CACNG2, POU3F4, CISD1, TPRG1L, PTPRD, ALS2, PLCG1, AFF1, TRPM3, PPP2R2B, GNAL, PROKR1, CLCF1, SLC6A1, TSN, QKI, MAFB, ZDHHC16, ALDH1A2, ALKBH1, KIF21B, PDGFRA, SCRIB, ISL1, ITGB8, ITGA10, TAC1, FYN, KDM2B, PAX2, TEAD2, SCN3A, SLC12A6, TLR6, SKOR2, SPTAN1, HRH3, MEF2C, NOG, UAP1, SNRPD1, FARP2, SEC24A, SMTNL1, HTT, GABRA1, DAB1, ALG9, KCNK9, CUL7, FYB1, NPAS2, EIF4EBP2, GDF7, TRPV6, MAP2, SV2B, NSD2, NTF4, NCF2, SSH1, AXIN1, OTC, IFI44L, FNBP1L, SYT5, PITX2, MAPK3, NUMB, GRN, SAA1, POLB, MPC2, RAC2, TRH, NUP54, SLC1A6, KCNN1, FPR2, GLS2, LCK, S100A7, SEMA3C, DYNC1H1, VAX1, CYP2C19, CHRNA4, JUN, LRP5, GAD1, STAT1, CNOT7, CXCL12, TBX20, SLC7A11, SCN8A, SIX3, CPLX2, GSC2, GLS, CACNA1G, CARF, GAS1, SCNN1B, NRP1, B4GALT2, PHYH, SLC17A7, SOX2, ZNF423, SKI, CAMK2B, CYP4X1, GJB2, DLX6, TASP1, CELSR2, HOXA2, CRTC1, PRX, ZC4H2, PRDM8, EEF1A1, GORASP1
Column: NIHMS1537448-supplement-SI_dataset_2.xlsx-SI_Dataset_S2_MAGMA-neural-gene-Unnamed_87
Caption: of 698 manually curated gene sets with a neural theme (subdivided into eight categories) (**Supplementary Dataset 2**)

Genes (149): SCNN1G, ITGA5, SURF1, HSD11B1, NTRK1, MPHOSPH9, KBTBD6, YAP1, SORCS2, FPR3, GAD2, MAPK11, GLRA1, NEUROG2, SLC12A6, SERPINE2, IQSEC2, PCLO, GATA3, PKD1, MAG, SYNJ2, TMED10, SP7, DOCK7, TXNRD1, SIK3, GNGT2, POU3F3, CAMK2D, FSD1, RTN4R, SLC37A4, DLGAP3, KCNK18, NEDD4L, OLIG2, CCL2, PLCG2, ZNF638, PLCB4, CYYR1, ATP6AP1, CPLX1, BLOC1S6, BASP1, TBX1, TIRAP, AP3D1, GNAS, SSH3, HSP90AA1, SMPD1, HOXB1, CCL3, TACR1, HAP1, MAGOH, GLIPR1, DMP1, GTF2I, RAPSN, LAMA2, PKD2, SLC6A11, MYH9, GAD1, LMO4, CEP55, CRLF1, PTPN22, NRGN, UGGT1, PALS1, LTA4H, FXYD4, IGF2BP1, CHRNA7, DEAF1, ORAI1, SCN4A, KIF17, PAX6, SLC17A6, JPH3, NCF4, PDE6B, CAMKK1, FES, ATP13A2, EGFR, GRIN1, SEMA6A, GPC3, HTR4, NAPA, CLDN11, MYH7B, CHD7, HSPA8, COPS7A, KCNA1, LDB1, IPMK, GLS2, SV2A, PKD2L2, SVOP, JAG2, PCDHB14, ALOX12, DRD2, HHEX, BLOC1S4, POLB, RAC3, NRAS, EOMES, KIF3B, MAP6, SS18, SNAPIN, KCNQ4, SCRN1, CBL, CYP2C9, SBF2, MSX2, VANGL2, CACNG3, ACTR3, PPT1, KIF1B, CSNK1G3, CHRNA9, FOXB1, LMNA, SLC1A2, TH, ACLY, GABRA2, EN1, SYT2, DGKB, PTPRZ1, KCNN2, UCHL1, UTRN, SMARCC1
Column: NIHMS1537448-supplement-SI_dataset_2.xlsx-SI_Dataset_S2_MAGMA-neural-gene-Unnamed_88
Caption: of 698 manually curated gene sets with a neural theme (subdivided into eight categories) (**Supplementary Dataset 2**)

Genes (146): MCU, SMC1A, SLC38A2, ERG28, SMPD1, POU3F2, LYN, LGI1, ZNF219, PPT1, RAB20, UGGT2, GPI, PRKN, ALKBH1, GLG1, SCN8A, RASA1, CHRNB1, LEPR, PCDHB13, ALOX5, MMP24, NUMA1, CCL3, CCR2, GLUL, HR, KCNH2, SIRT1, NPAS3, TUBA1A, HTR1A, CACNG5, PHOX2B, GLS2, FSHB, PNISR, PLD1, MITF, DRD3, TYRP1, HAVCR1, ATP6V0D1, FA2H, TAL1, JAM3, MTHFR, PSEN1, NECAP2, AP1M2, EMX1, NECTIN1, GBX2, MAPT, TOX3, LIN28A, QKI, KBTBD7, CNTN2, SCYL1, DCC, HESX1, CAMK2G, SLC29A1, KCNN3, COQ10B, AP3M2, APLP1, GABRA3, SLC6A13, USP18, GRIA1, ULK1, PIK3CG, ITGB1, PRDM4, SLC6A1, CADPS2, DLC1, KCNA2, MMP8, TBCE, CDK5R1, HOXB2, TRPV1, ABHD6, RYR1, BTBD9, NR4A2, CCL19, STK11, HIC1, MAPK8IP3, NOS3, MAPK12, KCNK10, LRP2, AKT3, DCAF8, PEG3, GAB1, PROK2, OLIG2, AIFM1, MUSTN1, ABCC8, CACNG8, GBA1, DNAH5, PRKCG, NEUROD4, CYP2D6, KCNAB3, IGF2R, DIP2C, HERC1, SOD2, BCL11B, NCKAP1, HTR5A, CTDSP1, PITPNA, GSK3B, GPR19, FGFR1, SCN4B, PLA2G4A, PCMT1, SLC18A2, PLXNA3, NTRK2, CACNG2, RARB, STX12, CHL1, SYNPR, CACNA2D3, RAB21, PKD2, GJA10, UBE2H, GTF2IRD1, SLC8A1, GLRA2, NR4A3
Column: NIHMS1537448-supplement-SI_dataset_2.xlsx-SI_Dataset_S2_MAGMA-neural-gene-Unnamed_89
Caption: of 698 manually curated gene sets with a neural theme (subdivided into eight categories) (**Supplementary Dataset 2**)

Paper: PMC6778520 (part 7 of 22)
